Paper: PMC8026861
Gene lists read by software from the paper's tables and supplementary files (Rummagene). Names were converted to human gene symbols, whatever the organism studied; row order is not kept.

Column: Data_Sheet_1.xlsx-ObesityTargets-Name
Caption: at least three supporting references. We presented the details of the gene lists in **Supplementary Materials**  Click here for additional data file
Genes (541): ERN1 AHSG DDIT3 MBL2 ST3GAL5 CTSK SGMS2 PEMT FETUB GIPR GPT GPD2 TP53 FGF21 GSK3B LIPG STAT3 SLC22A2 OMA1 APP MAPK8 FFAR1 POSTN TGFB1 SELP THY1 PTH CIDEA SIM1 SPX FGF1 KITLG TLR3 HGF F7 AGTR1 STX1A DUSP1 OSM ROCK1 PPARGC1B NTRK2 FGF19 APOC3 CTNNB1 GPR119 REN FBN1 ATG12 RSPO1 CDH1 SLC12A1 TCF7L2 DGAT1 TSC22D3 LGALS3 APOA1 CXCL14 CARTPT CAV1 ERFE ORM1 HNF4A F2 NPC1L1 TRH ALOX5AP CYP2E1 CCK STEAP4 TLR2 ACOX1 NCF1 CCND3 CPB2 DGAT2 YY1 SLC15A1 FGFR1 G6PC1 CTSS JAK2 NNMT CXCL2 MAOA ATF3 UCP2 ADIPOR1 IL1A ALDH1A1 OSTN CORIN CD40LG IRF5 HMOX1 AHR PRKCB NR4A1 NPR1 IRAK1 IAPP MFAP2 BCAT2 THRB NR1H4 VEGFC AMH PON1 CYP8B1 ADAMTS13 KDR S100A9 HJV IGFBP1 LTF PLTP C3 ENPP2 DEPTOR GPR84 NNAT NR3C1 TIMP1 PLIN2 TAS1R3 NPPA APOM EIF2S1 TFRC FADS1 TH DUSP6 SIRT4 SIRT1 OLR1 GHSR ACSS2 ITGAD ATP2A2 APOE CRP BCHE AGER CX3CR1 TSPO CYBB ANGPT2 NHLH2 SFTPD SHC1 AACS ALOX5 TNFSF14 TNF TRIM72 CASP1 DBI CCKAR AZGP1 F3 PRKCI CHI3L1 PROC NLRP3 CXCR2 GRK2 FURIN FSTL3 BACE1 PCSK1 GIP RHOA ALPI HSPD1 LEPR SOCS3 P2RX7 ESR1 ATM BMP4 PMCH AOC3 SELENOP XDH GSTA4 LRRC8A FBP1 CP SULT2B1 GOT2 CTF1 ATG5 LBP SERPINC1 ASIP CXCL12 IDO1 LECT2 PRKCD IL17A WNT5A KDM1A SELE MEST SLC22A3 CXCL1 CCL3 GH1 EIF2AK2 BRD7 MAP3K8 PGR MTTP GUCA2B TBX21 GPAM ADRB3 MC3R VLDLR ATRN MTOR TRA2B INSR CYP1B1 EGFR BDKRB2 HDAC6 SOD3 CXCL5 APLN HTR2C NLRP6 CRAT RPS6KB1 GSR SLC6A3 MMP2 MMP8 HP PDCD1 GNAS NAMPT MDK MC4R CD4 SGK1 ALOX12 IL22 CERS6 ACE2 HSPA1A FOXP3 EIF2AK3 SIRT2 ITGAM GDF15 IGFBP3 ABCB1 LIPC PINK1 TBXA2R CLU F8 SRD5A1 ANGPTL4 CXCL10 NR3C2 BDNF LRP1 CCDC3 PRL PECAM1 FGF2 FOS SLC5A1 MYD88 ELN IL6R ENHO SMAD3 NPR3 FFAR4 SH2B1 G6PD HSD11B2 PRKCE FBXO32 LIPE LCN2 CD1D CYP4A11 CNR2 EDN1 ANGPTL3 VDR CYP27B1 APOA5 RARRES2 GPX1 SOCS1 MMP14 C1QTNF12 SPARC ACVR1C RAPGEF3 MIF HAMP TSHR CALCA MMP12 SERPINA1 PARP1 S100B CD69 SLC2A5 LYPLAL1 SNAI1 TLR9 NGF BDKRB1 SERPINE1 SLN SIRT3 OXT DRD2 MMP19 PC GYS2 NRG4 ANGPTL8 SPP1 CYP2C9 EPHX2 IGFBP2 APOB POMC C1QTNF5 ELOVL5 BGN ICAM1 VWF CYP2J2 SERPINA6 KLF15 ALB SLC6A4 ELOVL6 STING1 RETN CTSL HIF1A TNFRSF11B COMT GHR GJA1 TRIB3 TNFSF11 IL6 TTR C1QTNF1 TLR4 IRF4 PDYN ACVR2B DUSP9 CHRNA7 ITIH5 TRPM5 SST CETP SHH CCN4 SERPINA12 PTPRF QRFP H6PD SHBG GPX3 LOC102724197 C1QL3 SOD1 GFAP CD163 TRPV1 ITLN1 MAPK14 MAPK1 MMP9 PHLPP1 PYY CD68 GRN CFD LPIN1 ACE PPARGC1A NOX4 DCN SERPINF1 PRKCQ FGFR4 MME GLP1R RBP4 CCL7 INSIG1 IGF1R GNRH1 NTS ELANE ACHE CCL5 HDAC4 BAX CCR7 GC AGTR2 FOXO1 C1QTNF6 OGT ADIPOR2 CD83 LEP MRAP2 CD40 ABCA1 GAL INS C5AR1 WNT10B LDLR OPRM1 NPY ADIPOQ SAA1 CCR5 NCOR2 CD180 MPO CEACAM1 MRC1 CPT1B PNPLA3 CXCL8 IRS1 CCN2 TNFRSF9 STK11 CST3 S100A8 IL18 GPR55 KLK3 LOX CRHR2 CCDC80 FGF23 GAPDH VCAM1 MFN2 NRIP1 TFAM STAR ITGAX IL33 PLIN5 PLA2G7 KLF4 CDKN1B VEGFA TNFRSF1B MMP3 CASP3 CYCS HSPA5 CD14 HMGB1 VEGFD MET MSTN IRF7 FN1 HSD11B1 HCRT KLB SORT1 E2F1 TBX15 SLC2A4 CYP3A4 ADRB1 HK2 CCL11 BGLAP CASP12 DPP4 SFRP4 MFGE8 CD36 GREM1 SERPINA4 PDK4 OXTR SPI1 NPPB ANGPTL2 PIK3R1 LPAR1 IL1RN C1QTNF3 GALP TLR5 ARRDC3 ATG7 ITPR1 MYH7 SOD2 AVP IL1B LCAT ADM CMKLR1 SNCG GSTK1 COL3A1 GPER1 FABP4 CPE TF CD44 CCL2 CSF2 CYP19A1 CXCR4 FABP3 TRIM63 DDIT4 PRLH PTGS2 TNMD PDE3B

Column: Data_Sheet_1.xlsx-MIRegulators-Name
Caption: at least three supporting references. We presented the details of the gene lists in **Supplementary Materials**  Click here for additional data file
Genes (205): PER2 PTX3 ATM FNDC5 HSPA1A INS PDE5A SIRT1 NTN1 CCL3 AVP SERPINC1 VEGFB PLA2G7 MMP28 IL4 NRG1 GCG NPY GSTP1 SOD1 ADORA1 HSPB1 MMP12 NOTCH3 ARRB2 MMP7 AGTR1 YAP1 CCL7 IL37 TRPV1 F7 ADM HMGCR GLP1R KMT2A AKT1 EDN1 SFRP2 MMP14 ADIPOQ ELN EPRS1 ACE IRS1 ATP2A2 IL10 CCN2 KCNN4 ADRB2 CCL11 MRTFA ROCK1 MTOR TLR3 SHH THBS4 NPPB SLC9A1 RNASE1 PCSK9 NOS1 CR1 NPPA RNLS PRKCA TLR2 IL6 TNF SERPINA4 HP MANF CAST SERPINF1 SRC HSPA12B BAX P2RY12 S100A1 EP300 CRP IL17A TNFAIP6 CYBB XDH PLG FN1 MMP9 FLT1 SERPING1 EPHX2 CDH2 ADRB3 ANGPT2 ADRB1 FKBP1B EDNRA SLC5A2 OLR1 MMP13 IL18 TBXA2R BDNF GRK2 FSTL1 APOA1 TIMP3 CCR2 ADORA2A NR1H3 REN FBLN2 SMAD3 STK4 IFNG PPID TIMP4 MAPK14 CRYAB PLN NOD2 POSTN CNR1 HMOX1 F2R ITGB1 FGF9 PTK2 ILK SOD3 CTNNB1 ANGPT1 MC3R CCNA2 PARP1 ALOX5 ITGB2 BAK1 COL3A1 CSF1 CNR2 MMP1 CLU TXN LCN2 ITGA2B SEMA3A AGTR2 FABP3 IL11 KLK1 F10 ABCG8 PGF TLR4 MYOCD C1QTNF3 SOD2 NFKB1 PRKN EDNRB MMP2 CCL5 ALDH2 IL9 GHRH HSPB8 NPPC MAPK1 SPP1 PTPN1 TNC NGF CTH IL33 MDK OXT FGF1 AGER THBS1 NR3C2 NTRK2 C1QTNF9 CXCL2 PTGS2 TERT ICAM1 JAG1 AGT CCR1 SDC4 PPARG MIF ADORA2B NCF1 DPP4 IL2 ADM2 SFRP1 CCL21 PTEN ALB IL1B SDC1

Column: Data_Sheet_1.xlsx-Mega-analysis-geneName
Caption: at least three supporting references. We presented the details of the gene lists in **Supplementary Materials**  Click here for additional data file
Genes (444): ASIP GPT BDKRB2 CDKN1B STK11 MAPK8 SLN MEST LGALS3 COMT CXCR4 LOC102724197 CST3 TSHR CD4 ANGPTL8 RARRES2 DGAT2 INSIG1 GUCA2B PECAM1 TRPM5 IL1RN S100B CASP1 CD68 PPARGC1A SERPINE1 ALDH1A1 ACOX1 PTPRF CSF2 NPR1 E2F1 LPAR1 NTS HK2 EIF2AK3 BGLAP RSPO1 SGK1 FBP1 NR1H4 VCAM1 THY1 NRIP1 PRKCB GPX3 PYY CXCL5 TP53 ENPP2 TNMD MC4R CORIN AMH SIM1 FGFR4 FETUB F8 CD1D HGF SHBG MAOA GOT2 GDF15 SFTPD CYCS CCK SULT2B1 LECT2 ELANE RAPGEF3 CCL2 NAMPT FOXP3 CXCR2 CPB2 FBXO32 GYS2 IRAK1 PLTP CCDC3 LIPE TRIM63 CXCL10 F2 EIF2S1 SELE TTR FADS1 CTF1 GIP GAPDH NRG4 C5AR1 BCHE DCN APOA5 PIK3R1 CD163 CCKAR SRD5A1 STX1A SIRT3 TNFRSF9 CYP3A4 FOS SERPINA12 PC IDO1 INSR HSD11B1 PINK1 GJA1 AHSG PLIN5 OXTR BACE1 ITGAM ALOX12 GSTK1 LEP CD40 THRB MFAP2 SLC22A3 CP ELOVL5 TRH CYP19A1 CCR7 PGR NHLH2 PROC LDLR IGFBP2 VLDLR TF C1QTNF5 LTF HSPA5 NOX4 SIRT4 CHI3L1 ATG7 DBI SH2B1 MFN2 TRA2B CD40LG HDAC6 ITGAX MMP19 LPIN1 GFAP NLRP3 CTSK FSTL3 TGFB1 MPO TLR5 CXCL1 H6PD IGFBP3 APOB TNFSF14 MYH7 CYP2C9 TFAM LIPG CARTPT GPR84 ANGPTL2 CAV1 SFRP4 GNAS MSTN TNFRSF1B DGAT1 PRL TSPO FGF23 ATRN DUSP9 FGF21 GSK3B LRRC8A CYP1B1 MBL2 RBP4 STAR FABP4 ERFE GIPR CRAT HSPD1 LEPR CCR5 APP PLIN2 JAK2 MFGE8 C1QTNF1 CTSL NPR3 HCRT SOCS3 P2RX7 BDKRB1 GAL CASP12 ADIPOR1 ENHO PDYN SLC12A1 CPE DDIT3 ACVR1C IGFBP1 MAP3K8 TBX21 CYP2E1 SERPINA6 SPI1 NNMT CALCA GSR IAPP BCAT2 ITPR1 CXCL12 GRN ST3GAL5 FFAR4 AHR F3 ELOVL6 IRF4 HNF4A SPARC TAS1R3 RETN GPER1 HDAC4 LRP1 KLF4 ACVR2B KLB ALOX5AP CXCL14 MRAP2 ANGPTL3 FURIN HMGB1 HTR2C VEGFC GC SGMS2 SLC6A3 LBP CMKLR1 BMP4 CD69 ALPI ABCA1 CXCL8 POMC ESR1 NLRP6 PNPLA3 PCSK1 ADIPOR2 MMP8 HSD11B2 C1QTNF6 CTSS KDR S100A9 DEPTOR OGT MET SHC1 MME CRHR2 CD14 AOC3 APOC3 SNAI1 ORM1 SERPINA1 LIPC APOE WNT10B RHOA PRLH SLC2A4 KLK3 VEGFA FOXO1 GHSR S100A8 SPX CCDC80 HAMP GH1 ACSS2 SAA1 RPS6KB1 AZGP1 GNRH1 DUSP6 NR4A1 KDM1A SIRT2 TNFSF11 PEMT DDIT4 VDR CFD NCOR2 TSC22D3 GSTA4 SNCG PDK4 MMP3 NR3C1 GALP AACS WNT5A SLC22A2 YY1 ABCB1 ERN1 DUSP1 CASP3 CD83 IRF5 OSTN ATF3 VWF ACE2 GPR55 TRIM72 QRFP SST PON1 GPAM EGFR SLC15A1 PPARGC1B APOM PRKCD PDE3B NNAT FGFR1 ITGAD SORT1 STING1 ARRDC3 APLN IL1A LCAT CERS6 ANGPTL4 IRF7 CD36 FGF2 CIDEA CYP8B1 OMA1 CDH1 GREM1 HIF1A MTTP PRKCE G6PC1 FGF19 EIF2AK2 PRKCQ C3 MRC1 IGF1R PHLPP1 ATG12 TBX15 TIMP1 STEAP4 ACHE FFAR1 CD44 KITLG CD180 GPR119 SELP BGN CYP2J2 TFRC BRD7 C1QL3 PTH SLC2A5 TCF7L2 KLF15 ITLN1 SLC5A1 C1QTNF12 PDCD1 DRD2 PMCH FBN1 ADAMTS13 CETP SOCS1 LOX HJV OSM G6PD CCND3 PRKCI TLR9 STAT3 CHRNA7 TH TNFRSF11B CPT1B GPX1 MYD88 IL6R GPD2 IL22 UCP2 GHR NPC1L1 ATG5 OPRM1 ITIH5 CYP4A11 CEACAM1 TRIB3 CYP27B1 CX3CR1 LYPLAL1 SLC6A4
